Paper: PMC4791965
Source: Rummagene, which extracts columns of genes from supplementary tables. Genes are given as human symbols even where the study used another organism, and not in the table's order.

Column: 12864_2016_2535_MOESM7_ESM.xlsx-Supplementary_Spreadsheet_1-LF
Genes (29): ACP5, AMPD3, ANXA13, AP3B1, CRHBP, DKK2, DSC2, ECT2, FER1L6, FST, GJB3, GPI, GPR156, GPR68, INVS, IQGAP2, LRCH4, LRRC3B, MRPS9, NSUN3, NUP205, PARN, SGCD, SLC10A2, SLC9A9, TG, TMEM65, TXNL1, WDR41

Column: 12864_2016_2535_MOESM7_ESM.xlsx-Supplementary_Spreadsheet_1-BFT
Genes (9): COX18, DPYD, DRAM2, KCNJ2, MAP7, MTHFS, TMEM150C, TMEM182, ULBP3

Column: 12864_2016_2535_MOESM7_ESM.xlsx-Supplementary_Spreadsheet_1-REA
Genes (7): GPR12, MAF, OPN5, OTP, PCDH9, PPFIA2, TBC1D5
